Paper: PMC6002392
Source: Rummagene, which extracts columns of genes from supplementary tables. Genes are given as human symbols even where the study used another organism, and not in the table's order.

Column: main.nxml--Gene_Symbol
Caption: genes which were strongly up-regulated in EAC but also in BE. Genes like this (**Table 3**)  Peak Genes Up-Regulated in BE and EACAGR2AGR3CENPVCLRN3CTSEGATA6GDAGOLM1LGALS4MUC13OLFM4PIGRPIP5K1BPOSTNPROM1REG4RHPN2SPINK1SULT1C2TFF1TMC5TMPRSS3TOX3TSPAN8VCAN
Genes (25): AGR2 AGR3 CENPV CLRN3 CTSE GATA6 GDA GOLM1 LGALS4 MUC13 OLFM4 PIGR PIP5K1B POSTN PROM1 REG4 RHPN2 SPINK1 SULT1C2 TFF1 TMC5 TMPRSS3 TOX3 TSPAN8 VCAN
